Paper: PMC8131825
Gene lists read by software from the paper's tables and supplementary files (Rummagene). Names were converted to human gene symbols, whatever the organism studied; row order is not kept.

Column: DataSheet_1.docx-5-Antibody_to
Caption: several published protocols (5, 16–19), are detailed in additional files 1 and 2 ( **Tables S1**)  Click here for additional data file
Genes (6): CD200, CD99, CEACAM6, DPP4, NCAM1, NT5E
